Gene lists read by software from the paper's tables and supplementary files (Rummagene). Names were converted to human gene symbols, whatever the organism studied; row order is not kept.

Genes (199): MARVELD3, GPR176, LAMA3, CLDN7, ZBED2, COL6A1, COL17A1, KIAA0040, DOCK10, S100A14, COL1A1, ZEB2, AQP3, RAB25, BNC2, TGFB2, ZNF165, FGFBP1, ANXA9, ELF3, ERBB3, ARMCX1, HTRA1, ZCCHC24, PPL, SLPI, TBX3, SLC6A8, TMC4, KRT17, ATP8B3, TSPAN1, CDH1, CAP2, TCF4, BICC1, TMEM158, NUP62CL, DENND2D, RHBDF2, ANK3, GLIPR1, PLAGL1, GREM1, DAB2, EPCAM, SIRPA, PPP1R14C, MYO1D, STXBP6, PMP22, HS3ST1, ARHGDIB, SPARC, TUB, ADAMTS1, LTBP2, TTC9, DIO2, B3GNT3, GJB3, AKAP12, PTGER2, SRGN, NR2F1, TPM1, GRHL1, STAP2, ITGB6, PRSS8, CEACAM6, SNCA, ALPK2, ARHGAP8, KRT19, ANKRD1, DPYSL3, PRKD1, PDGFRL, ADAM23, AXL, SCNN1A, MMP1, CDH2, OLFML3, DSP, GPC6, PDGFC, IGFBP4, FLRT2, IGFBP7, TFPI, FAM110C, STARD13, PLA2G10, TNFAIP6, KRT81, NEXN, DMKN, LMCD1, COL5A2, SLC2A3, MRAS, LTBP1, COL12A1, PLS1, KCNMA1, MMP2, FSTL1, TMEM47, BIN1, ANXA3, ITGB4, COL4A1, RGL1, PAPPA, AP1S2, LCN2, GOLT1A, FHL1, GNAL, DLC1, SERPINE1, HEG1, RFTN1, S100P, BIK, CDS1, ELMO3, ELOVL2, STC1, POPDC1, CLDN4, KRTCAP3, BDNF, COL5A1, THBD, PRR15, ANTXR1, MYL9, TMC5, GPX2, LAMC2, F2R, TTLL7, FST, CD24, INPP4B, S100A9, C1orf116, WDR72, GPR87, CREB3L1, RECK, AGR3, FBLN5, SPINT1, MYH14, HHIP, SNAI1, DSC2, HAS2, NUDT11, COL6A2, MST1R, TAGLN, NAV3, WNT5B, LAMB3, XYLT1, IGFBP3, KRT18, ALDH1A3, DNAJB4, LRRC1, SNAI2, FA2H, SPOCK1, ANXA8, SFRP1, MAPK13, SRPX, CDH4, EPB41L5, C1S, BSPRY, LAMA4, KRT6A, KRT16, MB, SACK1A, LAD1, RASEF, CCL2, JAM3, TUBA1A, NID1, FBN1, ROR1
Column: mmc2.csv--List_of_Highly_Variable_Genes
Caption: 100 variable EMT genes for every cell line and induction factor is reported in **Table S1**  Table S1. List of top 200 highly variable genes for every induction factor and cell line combination of the time-dependent data, related to Figure 4

Genes (199): ARHGDIB, DENND2D, JAM3, AKAP12, ELOVL2, KCNMA1, TAGLN, WIPF1, TSPAN1, TUBA1A, ELMO3, FGFBP1, F2R, INPP4B, AGR3, SCEL, ITGB4, PPL, SPARC, THBD, LRRC1, PDGFRL, MYL9, SPOCK1, TMEM158, STXBP6, NUP62CL, ARMCX1, BNC2, KRT18, TOX3, S100A9, FBP1, IGFBP7, TMC5, KIAA0040, KCNK1, CDH4, ANXA8, POPDC1, ZEB1, DSC2, MMP2, BICC1, PRKD1, HEG1, SPINT1, CD24, IGFBP3, TBX3, GLIPR1, COL5A2, F11R, KRTCAP3, GPC6, RASEF, SRPX, CDH2, B3GNT3, ANXA9, ALDH1A3, AQP3, TTC9, DPYSL3, RPS6KA1, IL4R, FBN1, PDE7B, KRT17, SNX10, GNAL, SLC47A1, HS3ST1, GPM6B, ANKRD1, DLC1, GJB3, CGN, TGFB2, ALPK2, ATP8B2, TCF4, GSC, S100P, CCDC92, COL1A1, ELF3, SLC2A3, AK5, CREB3L1, NAV3, PDGFC, COL4A1, ITGB6, BIK, CKMT1A, PRR15, ADAM23, MYO5B, PRKCH, SLC6A8, FZD3, PLAGL1, SNCA, GPX2, SYDE1, DMKN, PCOLCE, TBXA2R, CDS1, LAMB3, ZEB2, EHF, MB, PTPN3, KRT81, E2F5, ZNF165, COL5A1, FGFR1, C1orf116, HHIP, RBPMS2, CCL2, CAP2, SH2D3A, MYO1D, TUB, DNAJB4, EPN3, LAMC2, STC1, HAS2, SERPINE1, SACK1A, ZCCHC24, CLDN4, SNAI1, NEXN, S100A14, SFRP1, DSP, LAD1, DIO2, CEACAM6, ARHGAP8, DOCK10, SLPI, FXYD3, GNB4, MARVELD2, RHBDF2, SCNN1A, WDR72, ANK3, ANTXR1, PLS1, NUDT11, EML1, KRT16, KRT19, BDKRB2, ROR1, PAPPA, NID1, HTRA1, LCN2, NR2F1, SIRPA, ANXA3, DAB2, GFPT2, IGFBP4, FST, OLFML3, ST3GAL2, PNMA2, PPM1D, FHL1, HOOK1, MYH14, AXL, COL6A1, CELSR2, MAL2, COL17A1, MRAS, RBM24, BSPRY, LTBP1, RAB25, COL6A2, STARD13, FGF2, TRPA1, SMPDL3B, COL12A1, HIPK1, FSTL1
Column: mmc2.csv--Unnamed_1

Genes (200): HAS2, FLRT2, LCN2, GPC6, COL4A1, COL5A2, ITGB4, HTRA1, STXBP6, HHIP, CHN1, EPN3, POPDC1, CCL2, MARVELD3, FGFBP1, SIRPA, PDE7B, ATP8B3, ROR1, ALDH1A3, WIPF1, DPYSL3, GJB3, BICC1, STAP2, PDGFC, FGF2, KRT6A, DIO2, LAMB3, GLIPR1, ITGB6, NEXN, DMKN, HOOK1, COL6A1, NAV3, F2R, TGFB2, LRRC1, CDH4, IGFBP4, AXL, GPR176, COL6A2, SERPINE1, MYL9, SAA1, KCNMA1, SPINT1, ZEB2, MB, SLC2A3, AOX1, SMPDL3B, C1S, TTC9, PAPPA, ALPK2, DSP, ELF3, S100A9, SACK1A, TFPI, NID1, RBMS3, SH3YL1, MAPK13, GFPT2, ADAM23, ATP8B2, PLAGL1, MMP2, LTBP2, MAL2, SPARC, KRT81, BSPRY, CDS1, THBD, ST14, KRT17, TSPAN1, EHF, FHL1, E2F5, LAMA4, COL17A1, TUBA1A, ANXA3, TBX3, GPM6B, GRHL1, NR2F1, FBN1, FOXC2, ARHGDIB, CDH2, CLDN4, LAMC2, TMC4, ERBB3, ARMCX1, HS3ST1, RHBDF2, KRTCAP3, ZNF165, CCDC92, MYO1D, RAB25, TCF4, FST, MYH14, ANK3, ELMO3, DAB2, ZCCHC24, TRPA1, LAD1, C1orf116, CDKN2C, IGFBP7, ELOVL2, SLPI, EPCAM, BNC2, SFRP1, S100A14, RBM24, MARVELD2, HEG1, FBP1, TUB, COL1A1, FGFR1, SLC6A8, TMC5, HIPK1, PPL, PDGFRL, DENND2D, AGR3, ANTXR1, F11R, ANXA8, EML1, SNCA, DLC1, LTBP1, ANKRD1, IL4R, COL5A1, ARHGAP8, SRPX, GREM1, ZEB1, GNAL, SRGN, KRT18, GSC, INPP4B, FSTL1, SPOCK1, S100P, KRT19, PRKCH, TPM1, RASEF, RFTN1, MRAS, PMP22, SNAI1, AKAP12, FBLN5, SCNN1A, PRR15, BDKRB2, ANXA9, TMEM158, GPX2, CELSR2, CGN, PNMA2, STARD13, CEACAM6, TAGLN, TBXA2R, AQP3, DSC2, CYBRD1, CD24, STC1, DNAJB4, PCOLCE, OLFML3, BIK, TGFB1I1, IGFBP3, KIAA0040
Column: mmc2.csv--Unnamed_2

Genes (199): SACK1A, PTGER2, AQP3, CLDN11, LIPG, COL6A2, LMCD1, HIPK1, ATP2C2, LAMA3, MARVELD2, LAMB3, RBPMS2, HEG1, PCOLCE, TUBA1A, CDS1, RBMS3, MLPH, GPR87, NUP62CL, FAM110C, SFRP1, HOOK1, ANXA8L1, TSPAN1, C1S, COL5A1, SLPI, SPOCK1, PRSS8, CDH1, NAV3, LCN2, SLC2A3, MST1R, COL17A1, NID1, OVOL2, NEFM, RASEF, RFTN1, TPM1, CDKN2C, ELMO3, BDNF, TGFB1I1, MYH14, PRR15, COL1A1, AGR3, MAL2, ZEB1, ELOVL2, SRPX, TRAM2, TFPI, NRG1, ANXA8, CEACAM6, KRT18, COL12A1, DSP, EPCAM, GOLT1A, GFPT2, ZFPM2, KRT19, JUP, TTC22, LOX, ST14, GNAL, IGFBP3, GPX2, SDC2, IRF6, VIM, TAGLN, ZCCHC24, IGFBP4, SNAI2, BICC1, MAP7, SLC47A1, SYT7, TUBA1B, FBP1, STAP2, SERPINB5, TUB, CHN1, MYO1D, KCNK1, ATP8B2, LTBP2, BIN1, TMC4, ALDH1A3, SLC6A8, LTBP1, EDIL3, WFDC2, SNAI1, C1orf116, TBX3, MAP1B, SERPINE1, PMP22, SMPDL3B, EPPK1, ARMCX1, COL4A1, ZNF165, ELF3, NR2F1, S100A9, CNKSR1, SCEL, GRHL1, F11R, TGFB2, DAB2, FBLN5, STARD13, NEXN, BSPRY, GNG11, FLRT2, RAB25, CGN, ANTXR1, THBD, RBM24, LAD1, TTC28, PPL, TTC9, LAMC2, ADAM23, PPP1R14C, WNT5B, CMTM3, PPM1D, KRTCAP3, LRRC1, ZBED2, ANXA9, INPP4B, TMC5, STC1, PTPN3, IGFBP7, ANKRD1, ITGB4, TUBA1C, DOCK10, MPP7, KRT17, ROR1, FST, HTRA1, MRAS, KIAA0040, PDGFRL, DLC1, WNT5A, CCL2, SCNN1A, SRGN, GLIPR1, TMEM158, SPINT1, PLAGL1, ATP8B3, MYL9, S100A14, PAPPA, CLDN7, CLDN4, AKAP12, CD24, FGF2, CYBRD1, BIK, GJB3, IL4R, KRT81, EML1, DSC2, AXL, FXYD3, DNAJB4, RAPGEF5, CDH3, FZD3, NUDT11, FGFBP1, F2R
Column: mmc2.csv--Unnamed_3

Genes (199): ELF3, DLC1, UGDH, WNT5B, GALNT3, TBX3, PMP22, CEACAM6, MYL9, SNAI1, BSPRY, SRGN, TTC9, PDGFC, GNG11, PDGFRL, SCEL, STC1, NUP62CL, WIPF1, SH2D3A, EPPK1, LAMB3, LAD1, EML1, CD24, CCL2, CLDN11, GLIPR1, GRHL1, ARHGDIB, PRSS8, E2F5, MAL2, ZCCHC24, SRPX, DOCK10, AGR3, BICC1, STARD13, LMCD1, GCNT3, TTC22, FBP1, NEFM, SAA1, GPR87, INPP4B, MAP1B, MAPK13, RBM24, ZEB1, KIAA0040, LOX, BDNF, THBD, CCDC92, RBPMS2, SERPINB5, CLDN4, TUB, KRTCAP3, WFDC2, AXL, ANXA3, KRT17, SYT7, PAPPA, SLPI, TFPI, CLDN7, MARVELD2, S100A9, TAGLN, GFPT2, ITGBL1, TUBA1A, PRKD1, CDH1, CDS1, MPP7, GLS2, ATP2C2, PRR15, NEXN, ALDH1A3, RHBDF2, PAK6, DSC2, IGFBP3, HS3ST1, C1S, S100A14, S100P, HIPK1, LCN2, PLS1, SACK1A, NAV3, PPP1R14C, COL4A1, FSTL1, DNAJB4, TSPAN1, MYH14, EPCAM, CDC50B, TTLL7, TMEM158, HEG1, COL1A1, MARVELD3, MAP7, FBLN5, SFRP1, PRR16, FZD3, COL6A1, SNAI2, JUP, ANTXR1, FA2H, KRT81, LIPG, VIM, CYBRD1, KRT18, LAMC2, TUBA1B, LRRC1, CDH3, MST1R, GOLT1A, PPL, ADAM23, SERPINE1, STAP2, MB, SNX10, TMC4, TMEM45B, FGFR1, BIK, LAMA3, FGFBP1, ROR1, ERBB3, TGFB1I1, TUBA1C, AQP3, SPINK5, AKAP12, ANXA9, CHN1, C1orf116, FAT4, BIN1, RFTN1, FUT1, NTSR1, ST14, LTBP1, ATP8B2, KRT6A, SLC6A8, GPX2, PTGER2, KRT19, PLAGL1, EDIL3, SCNN1A, NID1, CAP2, DDR2, ZBED2, NUDT11, FST, LTBP2, FXYD3, SPINT1, SDC2, DAB2, NRG1, GPR176, POPDC1, ANKRD1, SLC47A1, GPM6B, LGALS1, IGFBP4, RAB25, RBMS3, DSP, IGFBP7, COL12A1, B3GNT3, PTPN3, MMP1, ZNF165
Column: mmc2.csv--Unnamed_4

Genes (199): S100P, NID1, MYH14, IGFBP7, STC1, GPR87, RFTN1, CD24, DLC1, KRT81, WNT5B, TMC4, GLIPR1, RBM24, WIPF1, COL6A2, LIPG, SACK1A, RBPMS2, LOX, NAV3, TTLL7, ERBB3, HTRA1, SCEL, KRT18, IRF6, KIAA0040, SIRPA, SERPINB1, JUP, KCNK1, TMEM158, KRT17, PRKCH, ARMCX1, MB, DSP, TMEM45B, TTC22, AKAP12, ATP8B2, PPM1D, EPPK1, TBXA2R, COL4A1, ADAM23, FSTL1, PRKD1, PAK6, GPX2, SNAI1, AP1M2, SNAI2, TAGLN, ZBED2, E2F5, FAM110C, IL4R, KRTCAP3, RAPGEF5, NEFM, DOCK10, LRRC1, GRHL1, MAP7, INPP4B, PDGFRL, LAMB3, BDNF, OVOL2, IGFBP4, LAMA3, CLDN7, S100A14, MAPK13, TMC5, SAA1, TUBA1C, ZFPM2, TGFB2, GOLT1A, PLS1, C1S, CDH1, FST, RASEF, SLC6A8, SH2D3A, PPP1R14C, ELF3, NR2F1, LGALS1, C1orf116, TGFB1I1, FZD3, TUBA1A, RAB25, TTC9, ANXA9, SDC2, CGN, PRR15, S100A9, LAMC2, NEXN, CLDN4, WWC1, PTX3, BIN1, POLR3G, SPINT1, BSPRY, DAB2, JAM3, GALNT3, FAT4, PAPPA, EPCAM, PTGER2, AGR3, TSPAN1, AQP3, GCNT3, SYT7, CHN1, ST14, MRAS, HOOK1, LTBP2, SPINK5, SFRP1, CCL2, AXL, MARVELD3, TUBA1B, FA2H, DNAJB4, CLDN11, GFPT2, LAD1, COL17A1, ITGB4, ELMO3, ROR1, SCNN1A, FBP1, SLPI, COL12A1, GLS2, NUDT11, VIM, ITGBL1, KRT19, COL1A1, STAP2, ANTXR1, WFDC2, MAL2, BIK, MARVELD2, SRGN, HEG1, PDGFC, FGFBP1, FXYD3, MAP1B, TRAM2, PCOLCE, SPOCK1, HIPK1, PPL, TFPI, ATP2C2, FBLN5, EDIL3, SLC2A3, ANKRD1, PLAGL1, CMTM3, LCN2, SMPDL3B, CDH3, MYL9, GNG11, ARHGDIB, HS3ST1, GPM6B, THBD, BICC1, MST1R, PRSS8, ALDH1A3, PRR16, B3GNT3, FGF2, MMP1, SYK, IGFBP3
Column: mmc2.csv--Unnamed_5

Genes (200): ANXA3, KRT17, ALDH1A3, MAP1B, GCNT3, SPRR1B, WWC1, CNTNAP2, MBNL3, PRR5-ARHGAP8, IGFBP4, IGFBP7, AXL, STEAP4, TRAM2, S100A14, TMC5, DOCK10, DLC1, SERPINB1, SLPI, DAB2, EDIL3, POU2F3, CNKSR1, TSPAN1, S100P, NR2F1, SYDE1, ABCA12, ITGB6, HTRA1, IRF6, SYK, TMPRSS4, FGFR1, LAD1, RASGEF1B, RBM24, FXYD3, SACK1A, ARHGDIB, GNB4, BDKRB2, VIM, HEG1, NRG1, ARMCX1, ANTXR1, SNED1, PERP, S100A9, F2R, SCNN1A, KRT16, PTGER2, TMEM158, OLFML3, SDC2, SH3YL1, GLIPR1, EPPK1, IL1RN, ARHGAP8, TMEM45B, COL12A1, DIO2, BICC1, C1S, S100A8, TMC4, ITGB4, ERP27, KLK6, PMP22, AQP3, COL5A1, EPHA1, EMP3, PTAFR, SNAI2, PLAGL1, GNG11, MYO5B, GSC, PAK6, ANXA8L1, MME, KRT6A, WIPF1, WDR72, CCL2, SLC6A8, DSC2, UGDH, PRKD1, AOX1, PNMA2, ELOVL2, HS6ST2, ELF5, WFDC2, FERMT2, FBP1, TTC28, PRKCH, POPDC3, CDH11, OVOL1, RGL1, KRT81, B3GNT3, XYLT1, SEMA5A, STARD13, FAM110C, SRPX, TPM1, PDGFRL, MST1R, SPOCK1, LIPG, FAAH2, CYBRD1, LGALS1, KRT18, GPX2, TFPI, STC1, LAMB3, ST14, TAGLN, SERPINB5, MSRB3, SMPDL3B, SLC6A14, PLA2G10, ANXA6, FHL1, ELF3, STXBP6, SLC47A1, LAMC2, NUP62CL, SERPINE1, LCP1, GPR87, TTLL7, CEACAM5, GRHL2, HS3ST3A1, TGFB1I1, INPP4B, CEACAM6, GPR176, LTBP2, MB, DSP, GPM6B, ANKRD1, RFTN1, ATP8B2, SCCPDH, MRAS, AP1S2, NPNT, KRT19, AKAP12, BSPRY, DNAJB4, PRR15, TUBA1B, LAMA3, IGFBP3, KLK10, BLNK, CLDN7, PRSS8, GRHL1, FILIP1L, THBD, EPDR1, ANXA9, SNAI1, PPP1R14C, LIX1L, BDNF, CLDN4, SRGN, VTCN1, GFPT2, COL5A2, TGFB2, AGR3, LMCD1, MYL9, TUBA1A, ANKRD22, BIK, CAP2
Column: mmc2.csv--Unnamed_6

Genes (200): AOX1, AP1S2, LAMA3, ZCCHC24, LAMC2, FBP1, AGR3, PRKCH, GRHL1, CYBRD1, PMP22, GPR87, TMC5, EPPK1, ARMCX1, CAP2, RPS6KA1, TMEM158, CEACAM5, ZNF165, AKAP12, STXBP6, CKMT1B, NUP62CL, LTBP1, CNKSR1, CNTNAP2, BICC1, RASGEF1B, SCNN1A, WDR72, CCL2, ANXA6, NPNT, SH2D3A, PTPN3, MYL9, TGFB1I1, CDKN2C, TGFB2, ANXA3, HEG1, SERPINB5, MYO1D, PLA2G10, IGFBP3, COL6A1, RASEF, FAM110C, ARHGAP8, STC1, SDC2, GCNT3, PAPPA, ST3GAL2, HS3ST3A1, PNMA2, FILIP1L, ANKRD1, ELMO3, CEACAM6, ALDH1A3, GFPT2, COL5A1, SLC6A14, STARD13, PRR5-ARHGAP8, B3GNT3, OVOL1, SEMA5A, SH3YL1, IGFBP7, ANXA8L1, FHL1, PDGFRL, TTLL7, TAGLN, KRT18, GNG11, PRR15, SNED1, CDH11, HS6ST2, SERPINE1, FAAH2, HOOK1, MST1R, S100A14, CLDN7, AQP3, NR2F1, BLNK, NAV3, LAD1, RHBDF2, WIPF1, COL5A2, SCCPDH, TUBA1B, PTGER2, TFPI, XYLT1, VTCN1, KRT6A, KRT16, LCP1, DSC2, GPM6B, LAMB3, KLK10, S100P, MRAS, GJB3, CLDN4, ELF3, ANTXR1, STEAP4, C1S, MSRB3, NUDT11, COL12A1, LGALS1, SACK1A, AXL, DSP, SNAI2, GPR176, RBM24, SNAI1, POPDC3, MME, ITGB4, KRT81, DLC1, SIRPA, EMP3, ANXA9, S100A9, ERP27, TMPRSS13, EPDR1, S100A8, IRF6, ALDH3B2, WWC1, DNAJB4, EPCAM, SPRR1B, PERP, PLAGL1, OLFML3, ITGB6, INPP4B, ABCA12, SLPI, KRT17, KCNMA1, C1orf116, GLIPR1, MAPK13, ILDR1, C1orf210, ELOVL2, BDNF, POU2F3, SRGN, RFTN1, GRHL2, FZD3, THBD, FUT1, GPX2, TMPRSS4, LMCD1, MAP1B, TBX3, LCN2, ELF5, WFDC2, FXYD3, IL4R, PPP1R14C, UGDH, DAB2, CKMT1A, ATP8B2, SPOCK1, FST, TUBA1A, COL6A2, KLK6, RBPMS2, TTC28, PTAFR, AFF3, PPM1D, GNB4, TRIM29, DIO2, TSPAN1
Column: mmc2.csv--Unnamed_7

Genes (200): MBNL3, SACK1A, ELF3, IGFBP3, LMCD1, AP1S2, GPR87, SDC2, WFDC2, VIM, ARHGDIB, GCNT3, ALDH1A3, TTC9, KCNK1, FUT1, ANXA3, EPPK1, SLC6A14, SCCPDH, MB, EPDR1, S100A9, MARVELD3, KRT17, TGFB1I1, HS6ST2, PTPN3, BDNF, AFF3, AKAP12, LAMB3, TMEM45B, RAPGEF5, ST3GAL2, TFPI, ILDR1, CEACAM6, ATP2C2, ELOVL2, ELF5, CNTNAP2, GRHL2, TUBA1B, S100P, SPOCK1, INPP4B, SPRR1B, DOCK10, PAPPA, HS3ST3A1, COL6A2, GOLT1A, EDIL3, WDR72, SNED1, SEMA5A, STXBP6, LCN2, PLA2G10, HEG1, ANXA8L1, NUP62CL, ARMCX1, SNAI2, CDH3, ANXA6, NUDT11, GPM6B, ZNF165, SERPINB5, GNB4, SIRPA, BIK, RGL1, DLC1, KRT16, UGDH, C1S, ABCA12, GPR176, ALDH3B2, GLS2, PERP, TTLL7, S100A14, PMP22, DAPP1, SRGN, UCHL1, TMC5, OVOL1, EMP3, RPS6KA1, SERPINE1, FGFR1, PPP1R14C, PRKD1, FERMT2, RASGEF1B, NPNT, GLIPR1, CDS1, PRKCH, KRT81, ITGB4, GPX2, BLNK, LAMC2, TSPAN1, KLK10, MAP1B, POU2F3, KRT19, BDKRB2, POPDC3, TUBA1A, GJB3, LAMA3, B3GNT3, THBD, PRSS8, AOX1, ZCCHC24, MSRB3, DSC2, FILIP1L, F2R, TRAM2, STEAP4, DIO2, RBPMS2, COL5A1, SLC47A1, MRAS, DAB2, LGALS1, SLPI, CKMT1A, PNMA2, MST1R, ANXA9, KRT6A, LTBP2, TPM1, DNAJB4, TTC28, GPC6, TAGLN, AXL, ATP8B2, SERPINB1, GRHL1, CYBRD1, MAP7, LIX1L, S100A8, LCP1, STC1, SYDE1, COL5A2, COL6A1, CELSR2, ERP27, FAM110C, RASEF, XYLT1, AQP3, ENOX1, TMC4, TGFB2, MME, IGFBP7, SNAI1, RBM24, PPL, CEACAM5, RFTN1, CDKN2C, PTAFR, OLFML3, TMPRSS4, KRT18, KLK6, NRG1, ANKRD1, IGFBP4, AGR3, ITGB6, CCL2, FST, FXYD3, WIPF1, CLDN4, IL4R, MAPK13, FHL1, COL12A1, MYL9, GFPT2
Column: mmc2.csv--Unnamed_8

Genes (200): INPP4B, MARVELD3, FGF5, PTAFR, CDKN2C, KRT16, SYDE1, RPS6KA1, TRIM29, KRT6A, AQP3, C1orf116, SRGN, PRR15, TSPAN1, ZBED2, EHF, SPATA20, OVOL1, WNT5A, SIRPA, AKAP12, TMPRSS4, LIX1L, NEGR1, MYO1D, SNCA, MSRB3, AXL, NAV3, VIM, PPP1R14C, ANK3, ITGB6, LCN2, NR2F1, DSC2, DNAJB4, TAGLN, C1orf210, CAP2, FBP1, MAP7, WIPF1, ALDH1A3, EMP3, COL5A2, PTPN3, MYL9, DLC1, DMKN, FGFR1, LAMC2, C1S, CDH3, CGN, RBM24, PRKCH, KRT14, PPM1D, LCP1, GLIPR1, MB, MMP1, ATP2C2, ARHGDIB, GOLT1A, PMP22, FGFBP1, IRF6, BIK, STARD13, CDH2, KCNMA1, CHN1, KRT17, ELOVL2, DAPP1, GNG11, RASEF, PRR5-ARHGAP8, STXBP6, SLC6A8, CNTNAP2, COL4A1, CCL2, SNAI1, EDIL3, FST, IGFBP4, IGFBP7, ELF3, KRT81, IL1B, LAMB3, ANKRD1, S100P, CDH1, PDGFRL, GNB4, MST1R, COL17A1, KLK6, TMPRSS13, IL1RN, TMEM158, TMC5, PLA2G10, SPRR1B, ST3GAL2, BDNF, GPM6B, ITGB4, ANKRD22, LMCD1, ROR1, ANXA8, B3GNT3, SEMA5A, ELMO3, MMP2, SLPI, ANTXR1, EPPK1, GPR87, PPL, ANXA3, CLDN7, EPN3, KRT19, TFPI, SPOCK1, GRHL1, TRAM2, HOOK1, BNC2, MAL2, AGR3, LGALS1, ADAMTS1, ATP8B3, STX19, HEG1, UCHL1, CCDC92, GRHL2, MAP1B, LIPG, PDGFC, HS3ST1, KCNK1, MAPK13, SCNN1A, TUBA1A, ANXA9, COL1A1, NRG1, FILIP1L, KIAA0040, FXYD3, CEACAM6, IGFBP3, HS6ST2, SH3YL1, SAA1, AP1S2, FA2H, SYK, SNAI2, GCNT3, DAB2, SACK1A, ZNF165, CNKSR1, WWC1, GNAL, CDC50B, S100A9, ABCA12, HAS2, NUP62CL, SERPINE1, FAM110C, CKMT1B, SFRP1, GPC6, TMEM45B, DPYSL3, TGFB1I1, MBNL3, LAMA3, BICC1, BIN1, ZEB1, TMEM125, PCOLCE, CMTM3, MLPH, KRT18, SPRR3
Column: mmc2.csv--Unnamed_9

Genes (200): ELMO3, SIRPA, CMTM3, GNG11, GPR87, HAS2, CLDN4, LIPG, ARHGDIB, CEACAM6, SNAI1, COL12A1, C1S, TTC22, PAPPA, FXYD3, ANXA3, SPATA20, RECK, NAV3, UCHL1, DMKN, C1orf210, KCNMA1, TRIM29, ROR1, KRT17, MMP1, SRGN, FOXC2, WWC1, COL17A1, HEG1, PDGFRL, TPM1, KRT19, S100P, ANTXR1, DAB2, ITGB6, CKMT1B, INPP4B, ERBB3, GLS2, WIPF1, PRKD1, SEMA5A, IL1B, SCNN1A, TMPRSS4, FGF5, ANXA8, TGFB2, CDH2, SYDE1, MB, DSP, FGF2, SPRR1B, TMEM125, KLK10, EMP3, ZEB1, MUC20, TMC5, TGFB1I1, CNTNAP2, GPM6B, GPR176, TOX3, GOLT1A, FHL1, LCP1, GLIPR1, NPNT, PPM1D, STAP2, FLRT2, EPPK1, SAA1, MYH14, F2R, ANXA8L1, STXBP6, ALDH1A3, MAL2, IL1RN, GRHL2, MAP1B, EDIL3, CHN1, PNMA2, WNT5A, FST, VIM, STC1, ZNF165, PLS1, ATP8B3, RPS6KA1, PRR15, ELF3, FAAH2, LGALS1, ATP2C2, PDGFC, FBP1, IGFBP3, MST1R, LAMA3, LMCD1, ANK3, SPRR3, SERPINB5, TTC9, KIAA0040, AP1S2, LTBP2, WFDC2, KRT6B, LAMC2, MYO1D, ADAMTS1, CNKSR1, DAPP1, NDN, KRT16, AQP3, DSC2, BDNF, CDC50B, C1orf116, TFPI, CDH3, OVOL1, LAMB3, ANXA6, SERPINE1, GNB4, CCL2, CLDN7, AXL, EHF, CDKN2C, FA2H, MARVELD3, SCEL, SH2D3A, ZBED2, STX19, PLA2G10, LCN2, SNAI2, RHOD, IRF6, KRT14, ANKRD1, SFRP1, PTPN3, SACK1A, ANXA9, TUBA1C, GPC6, PMP22, BICC1, CEACAM5, AKAP12, PRSS8, DLC1, SPINK5, FGFR1, SLPI, COL5A2, GRHL1, B3GNT3, CLDN11, SYT7, PTAFR, CKMT1A, SNCA, MPP7, FUT1, KRT6A, RHBDF2, GREM1, FILIP1L, TAGLN, DNAJB4, KCNK1, FGFBP1, CDS1, ILDR1, TSPAN1, PRR5-ARHGAP8, FERMT2, S100A9, NEFM, TMEM45B, BIK, TUBA1A
Column: mmc2.csv--Unnamed_10

Genes (200): VIM, GLS2, MAP7, KLK10, MPP7, DSC2, GJB3, DENND2D, EDIL3, CLDN11, HAS2, MARVELD2, ADAMTS1, SIRPA, TTC9, GRHL2, SRGN, KLK6, GPR176, ANK3, GLIPR1, FZD3, LCP1, COL5A2, FGF5, FAM110C, C1orf116, TOX3, SNCA, CGN, ELF3, S100P, ANXA6, EPPK1, MYL9, RECK, CKMT1B, FILIP1L, LMCD1, CDKN2C, HEG1, ANXA9, FOXC2, ATP8B3, BICC1, GNB4, TGFB1I1, SPRR3, FERMT2, MAP1B, PRR15, PROM2, WNT5A, ELMO3, GPR87, RHBDF2, ANXA8, DAPP1, TUBA1C, LRRC1, KRT19, TSPAN1, STXBP6, ANTXR1, ITGB4, NAV3, RPS6KA1, SCEL, WWC1, STAP2, LAMC2, KIAA0040, ARHGDIB, BNC2, ROR1, SYT7, FGFR1, KCNK1, TCF4, HS3ST1, PNMA2, NEFM, SPATA20, PRR5-ARHGAP8, LAMB3, MLPH, FST, MMP1, IGFBP7, TRIM29, NPNT, FHL1, SLPI, KCNMA1, IGFBP3, TMEM45B, ERBB3, NRG1, LAMA3, TMC4, IL1RN, AKAP12, ZBED2, AGR3, OVOL1, KRT6B, MYH14, PDGFRL, DLC1, TTC22, EMP3, IRF6, LTBP2, CHN1, PLA2G10, SFRP1, LGALS1, TMPRSS4, EML1, ARHGAP8, CLDN4, MST1R, SPINK5, CNTNAP2, PMP22, ANKRD1, LCN2, ATP2C2, AQP3, PLS1, BDNF, PTPN3, MUC20, GRHL1, DAB2, INPP4B, DPYSL3, SERPINE1, KRT81, CDH3, FBP1, HS6ST2, IGFBP4, FUT1, IL4R, SNAI2, S100A9, GFPT2, FA2H, KRT17, SPRR1B, PRKCH, LIPG, DMKN, TAGLN, FAAH2, SYK, WIPF1, CEACAM5, CDC50B, TPM1, GNAL, TFPI, AXL, C1S, PAPPA, KRT14, SNAI1, CDS1, CMTM3, FGFBP1, CKMT1A, ANXA3, IL1B, GPC6, ITGB6, SEMA5A, FGF2, MYO1D, KRT6A, CCL2, TTLL7, BIK, CEACAM6, BIN1, STEAP4, COL4A1, SERPINB5, STC1, ALDH1A3, COL17A1, ANKRD22, KRT16, TMEM125, TRAM2, MBNL3, RHOD, SACK1A, PTAFR, FXYD3
Column: mmc2.csv--Unnamed_11

Paper: PMC10329148
